Paper: PMC8305113
Gene lists read by software from the paper's tables and supplementary files (Rummagene). Names were converted to human gene symbols, whatever the organism studied; row order is not kept.

Column: cells-10-01646.nxml--Unnamed_0
Caption: 7 dpt in PT-C vs. PT-Ab HMGB1, but were not statistically significant (Figure 1B; **Table 1**)  Mean difference and 95% confidence interval (CI) of cytokine protein concentrations (pg/mL) in plasma samples from osteotomy (OST; n = 5), polytrauma (PT-C; n = 5) and polytrauma + anti-HMGB1 antibody rats (PT-Ab HMGB1; n = 5) at 1, 3 and 7 days post-trauma (dpt). * p < 0.05 comparing OST and PT-Ab HMGB1 rats to PT-C ratsCytokinesIL-6IL-17AIFNγIL-22IL-2IL-17FIL-9GM-CSFTNFαIL-10IL-13IL-5IL-4
Genes (10): IL6 IL22 IL2 IL9 IL17F IL13 IL4 IL10 IL5 IL17A
